Gene lists read by software from the paper's tables and supplementary files (Rummagene). Names were converted to human gene symbols, whatever the organism studied; row order is not kept.

Genes (7): UGT1A8 UGT1A7 UGT1A3 UGT1A10 UGT1A9 UGT2B7 UGT1A1
Column: tx400268q.nxml--genes
Caption: O-methylation, O-sulfation, and O-glucuronidation of B[a]P-7,8-catechol catalyzed by COMTs, SULTs, and UGTs in Table **3**  Comparison of Rates of PAH o-Quinone Redox Cycling with Rates of Phase II Conjugation ReactionsaNQO1AKR7A2AKR1C1sCOMTSULT1A1UGT1A1UGT 1A3UGT2B7

Genes (6): NQO1 UGT1A1 UGT2B7 AKR7A2 AKR1C1 SULT1A1
Column: tx400268q.nxml--recombinant_enzyme

Paper: PMC3829198
